Source: Rummagene, which extracts columns of genes from supplementary tables. Genes are given as human symbols even where the study used another organism, and not in the table's order.

Genes (12): CSK, CYP1A2, CYP2C19, CYP3A4, EGFR, EPHA2, KCNH2, LYN, MAPK10, MST1R, PIM1, PLK1
Column: pharmaceuticals-09-00019.nxml--Ser_Thr_Kinases_and_ADME
Caption: kinases and for some of their ADME properties, where they showed rather good results (**Table 3**)  Selectivity and some ADME properties for compounds 13, 14 and 16IC50, nM (Mean ± SEM 2)Aurora AAurora Bc-KitEGFRCSKEPHA2GSK-3HaspinJNK3LYNPIM1PLK1RONCYP1A2 4CYP2C19CYP 2C9CYP3A4HERGSolubility (nephelometry)

Paper: PMC4932537
